Gene lists read by software from the paper's tables and supplementary files (Rummagene). Names were converted to human gene symbols, whatever the organism studied; row order is not kept.

Genes (10): BCL2, IL10, IL1B, JUN, MMP2, MYC, PTGS2, TGFB1, TNF, TP53
Column: fcimb-14-1453529.nxml-Table_2-Name

Genes (264): ABAT, ABCC11, ABCC3, ABCG4, ACACB, ACHE, ACP3, ADCY2, ADH1C, ADIPOR2, ADRA1A, ADRA1B, ADRA1D, ADRA2A, ADRA2C, ADRB1, ADRB2, AHR, AHSA1, AKR1B1, AKR1C1, AKR1C3, AKT1, ALDH3A1, ALOX12, ALOX5, APOB, APOD, APP, AR, BAD, BAK1, BAX, BBC3, BCL2, BMPR2, C3, CA2, CACNA2D1, CALM2, CAMK2D, CASP3, CASP7, CASP8, CASP9, CAT, CAV1, CCNA2, CCNB1, CCND3, CD163, CD40LG, CDK1, CDK2, CDKN1C, CDKN2A, CES3, CHEK1, CHEK2, CHRM1, CHRM2, CHRM3, CHRM4, CHRM5, CHRNA2, CHRNA7, CLDN4, COL19A1, COL3A1, CP, CREB1, CRH, CRP, CTRB1, CTSD, CX3CR1, CXCL13, CYP19A1, CYP1A1, CYP1A2, CYP1B1, CYP27C1, CYP2C9, CYP3A4, DDB1, DIO1, DPP4, DRD1, DRD4, DRD5, DUOXA1, E2F1, E2F2, EGF, EGLN3, EIF2A, ELK1, ELOVL6, EPHB6, ERBB2, ERBB3, ESR2, F10, F2R, F3, F7, FABP5, FGFR4, FNDC5, FOS, FOSL2, GABRA1, GABRA2, GABRA3, GABRA5, GABRA6, GABRG2, GJA1, GNRH1, GNRHR, GOT1, GRIA2, GRM5, GSK3B, GSR, GSTM2, GSTP1, HAS2, HGF, HIF1AN, HK2, HMGCR, HMOX1, HSP90AB1, HSPA9, HSPB1, HTR2A, HTR2C, HTR3A, ICAM2, IFNG, IGF2, IGFBP6, IKBKB, IL10, IL1A, IL1B, IL2, IL36A, IL36B, IL4, INSR, IRF3, JUN, KCNC2, KCNMA1, KLF7, LDLR, LTA4H, MAP3K7, MAP4, MAPK14, MBLAC1, MCL1, MDM2, MGAM, MMP1, MMP2, MMP3, MMP9, MPO, MTOR, MTTP, MUC4, MYC, NAIP, NCF2, NCOA7, NFATC2, NFE2L2, NFKB1, NFKBIA, NKX3-1, NOS2, NOS3, NOX4, NPEPPS, NR1I2, NR3C1, NR3C2, NUF2, ODC1, OPRD1, OPRM1, PAQR6, PCNA, PCOLCE, PDE10A, PDE3A, PI3, PIK3CG, PIM1, PKIA, PLA2G4A, PLAT, PLAU, PLB1, PNRC2, PON2, POR, PPARA, PPARD, PPARG, PPP3CA, PRKACA, PRKCB, PRKCE, PRSS1, PSMD11, PTEN, PTGER3, PTGES2, PTGS1, PTGS2, PTPN22, PYGM, RAF1, RASA1, RASSF3, RBL1, RELA, RUNX1T1, RUNX2, RXRA, RXRB, SCN5A, SELE, SERPINE1, SLC2A2, SLC6A2, SLC6A3, SLC6A4, SOAT2, SPP1, SREBF2, STAT4, SULT1E1, TDRD7, TEP1, TGFB1, THBD, TIMP1, TNF, TNFSF15, TOP1, TOP2A, TP53, TYR, UGT1A1, VCAM1, VCP, VEGFC, XDH, XIAP
Column: Table2.xlsx-成分-靶点-靶点

Genes (265): ABAT, ABCC11, ABCC3, ABCG4, ACACB, ACHE, ACP3, ADCY2, ADH1C, ADIPOR2, ADRA1A, ADRA1B, ADRA1D, ADRA2A, ADRA2C, ADRB1, ADRB2, AHR, AHSA1, AKR1B1, AKR1C1, AKR1C3, AKT1, ALDH3A1, ALOX12, ALOX5, APOB, APOD, APP, AR, BAD, BAK1, BAX, BBC3, BCL2, BMPR2, C3, CA2, CACNA2D1, CALM2, CAMK2D, CASP3, CASP7, CASP8, CASP9, CAT, CAV1, CCNA2, CCNB1, CCND3, CD163, CD40LG, CDK1, CDK2, CDKN1C, CDKN2A, CES3, CHEK1, CHEK2, CHRM1, CHRM2, CHRM3, CHRM4, CHRM5, CHRNA2, CHRNA7, CLDN4, COL19A1, COL3A1, CP, CREB1, CRH, CRP, CTRB1, CTSD, CX3CR1, CXCL13, CYP19A1, CYP1A1, CYP1A2, CYP1B1, CYP27C1, CYP2C9, CYP3A4, DDB1, DIO1, DPP4, DRD1, DRD4, DRD5, DUOXA1, E2F1, E2F2, EGF, EGLN3, EIF2A, ELK1, ELOVL6, EPHB6, ERBB2, ERBB3, ESR2, F10, F2R, F3, F7, FABP5, FGFR4, FNDC5, FOS, FOSL2, GABRA1, GABRA2, GABRA3, GABRA5, GABRA6, GABRG2, GJA1, GNRH1, GNRHR, GOT1, GRIA2, GRM5, GSK3B, GSR, GSTM2, GSTP1, HAS2, HGF, HIF1AN, HK2, HMGCR, HMOX1, HSP90AB1, HSPA9, HSPB1, HTR2A, HTR2C, HTR3A, ICAM2, IFNG, IGF2, IGFBP6, IKBKB, IL10, IL1A, IL1B, IL2, IL36A, IL36B, IL4, INSR, IRF3, JUN, KCNC2, KCNMA1, KLF7, LDLR, LTA4H, MAP3K7, MAP4, MAPK14, MBLAC1, MCL1, MDM2, MGAM, MMP1, MMP2, MMP3, MMP9, MPO, MTOR, MTTP, MUC4, MYC, NAIP, NCF2, NCOA7, NFATC2, NFE2L2, NFKB1, NFKBIA, NKX3-1, NOS2, NOS3, NOX4, NPEPPS, NR1I2, NR3C1, NR3C2, NUF2, ODC1, OPRD1, OPRM1, PAQR6, PCNA, PCOLCE, PDE10A, PDE3A, PI3, PIK3CG, PIM1, PKIA, PLA2G4A, PLAT, PLAU, PLB1, PNRC2, PON2, POR, PPARA, PPARD, PPARG, PPP3CA, PRB3, PRKACA, PRKCB, PRKCE, PRSS1, PSMD11, PTEN, PTGER3, PTGES2, PTGS1, PTGS2, PTPN22, PYGM, RAF1, RASA1, RASSF3, RBL1, RELA, RUNX1T1, RUNX2, RXRA, RXRB, SCN5A, SELE, SERPINE1, SLC2A2, SLC6A2, SLC6A3, SLC6A4, SOAT2, SPP1, SREBF2, STAT4, SULT1E1, TDRD7, TEP1, TGFB1, THBD, TIMP1, TNF, TNFSF15, TOP1, TOP2A, TP53, TYR, UGT1A1, VCAM1, VCP, VEGFC, XDH, XIAP
Column: Table2.xlsx-属性-名字

Genes (264): ABAT, ABCC11, ABCC3, ABCG4, ACACB, ACHE, ACP3, ADCY2, ADH1C, ADIPOR2, ADRA1A, ADRA1B, ADRA1D, ADRA2A, ADRA2C, ADRB1, ADRB2, AHR, AHSA1, AKR1B1, AKR1C1, AKR1C3, AKT1, ALDH3A1, ALOX12, ALOX5, APOB, APOD, APP, AR, BAD, BAK1, BAX, BBC3, BCL2, BMPR2, C3, CA2, CACNA2D1, CALM2, CAMK2D, CASP3, CASP7, CASP8, CASP9, CAT, CAV1, CCNA2, CCNB1, CCND3, CD163, CD40LG, CDK1, CDK2, CDKN1C, CDKN2A, CES3, CHEK1, CHEK2, CHRM1, CHRM2, CHRM3, CHRM4, CHRM5, CHRNA2, CHRNA7, CLDN4, COL19A1, COL3A1, CREB1, CRH, CRP, CTRB1, CTSD, CX3CR1, CXCL13, CYP19A1, CYP1A1, CYP1A2, CYP1B1, CYP27C1, CYP2C9, CYP3A4, DDB1, DIO1, DPP4, DRD1, DRD4, DRD5, DUOXA1, E2F1, E2F2, EGF, EGLN3, EIF2A, ELK1, ELOVL6, EPHB6, ERBB2, ERBB3, ESR2, F10, F2R, F3, F7, FABP5, FGFR4, FNDC5, FOS, FOSL2, GABRA1, GABRA2, GABRA3, GABRA5, GABRA6, GABRG2, GJA1, GNRH1, GNRHR, GOT1, GRIA2, GRM5, GSK3B, GSR, GSTM2, GSTP1, HAS2, HGF, HIF1AN, HK2, HMGCR, HMOX1, HSP90AB1, HSPA9, HSPB1, HTR2A, HTR2C, HTR3A, ICAM2, IFNG, IGF2, IGFBP6, IKBKB, IL10, IL1A, IL1B, IL2, IL36A, IL36B, IL4, INSR, IRF3, JUN, KCNC2, KCNMA1, KLF7, LDLR, LTA4H, MAP3K7, MAP4, MAPK14, MBLAC1, MCL1, MDM2, MGAM, MMP1, MMP2, MMP3, MMP9, MPO, MTOR, MTTP, MUC4, MYC, NAIP, NCF2, NCOA7, NFATC2, NFE2L2, NFKB1, NFKBIA, NKX3-1, NOS2, NOS3, NOX4, NPEPPS, NR1I2, NR3C1, NR3C2, NUF2, ODC1, OPRD1, OPRM1, PAQR6, PCNA, PCOLCE, PDE10A, PDE3A, PI3, PIK3CG, PIM1, PKIA, PLA2G4A, PLAT, PLAU, PLB1, PNRC2, PON2, POR, PPARA, PPARD, PPARG, PPP3CA, PRB3, PRKACA, PRKCB, PRKCE, PRSS1, PSMD11, PTEN, PTGER3, PTGES2, PTGS1, PTGS2, PTPN22, PYGM, RAF1, RASA1, RASSF3, RBL1, RELA, RUNX1T1, RUNX2, RXRA, RXRB, SCN5A, SELE, SERPINE1, SLC2A2, SLC6A2, SLC6A3, SLC6A4, SOAT2, SPP1, SREBF2, STAT4, SULT1E1, TDRD7, TEP1, TGFB1, THBD, TIMP1, TNF, TNFSF15, TOP1, TOP2A, TP53, TYR, UGT1A1, VCAM1, VCP, VEGFC, XDH, XIAP
Column: Table3.xlsx-Raw_Data-Figure_1_network_analy-name; Table3.xlsx-Raw_Data-Figure_1_network_analy-shared_name

Genes (322): ABCA3, ABCB7, ACVRL1, ADA, ALB, ALPP, AMPD3, APC, APOB, APOC3, APOE, ARG1, ARHGAP15, ATAD1, ATP13A3, BAK1, BAX, BCL2, BCL2L1, BLVRB, BMP6, BMP7, BMPR2, BNIP3, BOK, CALR, CANT1, CAT, CBS, CCL11, CCL2, CCL24, CCL3, CCL4, CCL5, CCN2, CCND1, CCR1, CCR3, CCR5, CD14, CD200, CD200R1, CD209, CD274, CD28, CD36, CD38, CD4, CD40LG, CD44, CD79A, CD80, CD86, CDH1, CDKN1A, CDKN2A, CDKN2B, CEACAM3, CETP, CFI, CFTR, CHI3L1, CHRM2, CIITA, CLEC12A, CLEC1B, CLEC4D, CLEC6A, CLEC7A, COL14A1, COLEC11, COPE, CP, CRP, CSF1, CSF2, CTLA4, CTSB, CTSL, CTSS, CTSZ, CXCL1, CXCL10, CXCL2, CXCL8, CXCL9, CXCR3, CXCR4, CYB5A, CYP2D6, DIPK1A, DLGAP5, EDDM3A, EDDM3B, EDN1, EDN3, EEF1A1, EEF2, EGFR, EIF2AK4, ELN, ENG, EPHB2, EPX, ERBB2, F11, F2, F3, FABP12, FAM53B, FAS, FBRS, FCER2, FCN2, FGA, FHIT, FN1, FOXO1, G6PD, GAPDH, GCC2, GDF2, GGT1, GJB2, GPI, GPT, GSR, GSTM1, GSTP1, GSTT1, GUSB, HAVCR2, HBEGF, HIF1A, HLA-DPA1, HLA-DQA1, HLA-DQB1, HLA-DRB1, HLA-DRB5, HP, HSPA4, HSPA8, HSPB1, HYAL1, HYDIN, ICAM1, IFNA2, IFNG, IFNGR1, IGF1, IGSF3, IKZF1, IL10, IL13, IL13RA2, IL17A, IL18, IL1A, IL1B, IL2, IL21R, IL23A, IL23R, IL2RB, IL3, IL33, IL4, IL5, IL6, IL9, INS, INSR, IPO7, JUN, KCNK3, KCNN3, KNG1, KRT18, KRT19, KRT20, KRTAP19-2, LCAT, LCK, LCN1, LDLR, LGALS3, LGALS7, LGALS7B, LGMN, LOX, LOXL1, LPA, LTA, LTF, MAPK14, MAPKAP1, MB, MBL2, MDH2, MDM2, MICA, MIF, MLH1, MLXIPL, MME, MMP1, MMP2, MMP3, MMP9, MPO, MSH2, MT-CO1, MT-ND1, MYC, NAGLU, NAT2, NDUFAB1, NGB, NGF, NLRP12, NME1, NOMO1, NOMO2, NOMO3, NOS2, NOS3, NQO1, OR9Q1, PCK2, PCNA, PDCD1, PDE4A, PDGFA, PF4, PGLYRP1, PHB2, PLAT, PLAU, PLCG1, PLG, PMS2, PNP, POMC, POSTN, POU5F1, PPAT, PPBP, PRDX1, PRDX5, PRDX6, PRKG1, PRSS2, PSAPL1, PSG2, PTGS2, RARB, RASSF1, RB1, RNASE2, RNASE3, RNF103, ROM1, RPL5, S100A7, SCO1, SCYL1, SDCBP, SELE, SELL, SERPINA1, SERPINC1, SERPINE1, SERPINF2, SERPINH1, SHBG, SLC11A1, SLC17A5, SLC25A46, SNAI1, SOCS3, SOD1, SOD2, SOX17, SPP1, SST, STAT6, STH, STOML2, TAT, TBX21, TBX4, TERT, TF, TGFA, TGFB1, TGFBR1, TGIF1, THBS2, THPO, TIMP1, TIMP2, TIMP3, TLE2, TLR2, TLR7, TNF, TNFRSF18, TNFSF18, TP53, TP73, TPI1, TXK, TXN, TXNRD3, TYMP, UPK2, UTP6, VEGFA, VNN1, VWF, ZAP70
Column: Table4.xlsx-Sheet1-GeneID; Table5.xlsx-Sheet1-schistosomiasis

Genes (263): ABAT, ABCC11, ABCC3, ABCG4, ACACB, ACHE, ACP3, ADCY2, ADH1C, ADIPOR2, ADRA1A, ADRA1B, ADRA1D, ADRA2A, ADRA2C, ADRB1, ADRB2, AHR, AHSA1, AKR1B1, AKR1C1, AKR1C3, AKT1, ALDH3A1, ALOX12, ALOX5, APOB, APOD, APP, AR, BAD, BAK1, BAX, BBC3, BCL2, BMPR2, C3, CA2, CACNA2D1, CALM2, CAMK2D, CASP3, CASP7, CASP8, CASP9, CAT, CAV1, CCNA2, CCNB1, CCND3, CD163, CD40LG, CDK1, CDK2, CDKN1C, CDKN2A, CES3, CHEK1, CHEK2, CHRM1, CHRM2, CHRM3, CHRM4, CHRM5, CHRNA2, CHRNA7, CLDN4, COL19A1, COL3A1, CREB1, CRH, CRP, CTRB1, CTSD, CX3CR1, CXCL13, CYP19A1, CYP1A1, CYP1A2, CYP1B1, CYP27C1, CYP2C9, CYP3A4, DDB1, DIO1, DPP4, DRD1, DRD4, DRD5, DUOXA1, E2F1, E2F2, EGF, EGLN3, EIF2A, ELK1, ELOVL6, EPHB6, ERBB2, ERBB3, ESR2, F10, F2R, F3, F7, FABP5, FGFR4, FNDC5, FOS, FOSL2, GABRA1, GABRA2, GABRA3, GABRA5, GABRA6, GABRG2, GJA1, GNRH1, GNRHR, GOT1, GRIA2, GRM5, GSK3B, GSR, GSTM2, GSTP1, HAS2, HGF, HIF1AN, HK2, HMGCR, HMOX1, HSP90AB1, HSPA9, HSPB1, HTR2A, HTR2C, HTR3A, ICAM2, IFNG, IGF2, IGFBP6, IKBKB, IL10, IL1A, IL1B, IL2, IL36A, IL36B, IL4, INSR, IRF3, JUN, KCNC2, KCNMA1, KLF7, LDLR, LTA4H, MAP3K7, MAP4, MAPK14, MBLAC1, MCL1, MDM2, MGAM, MMP1, MMP2, MMP3, MMP9, MPO, MTOR, MTTP, MUC4, MYC, NAIP, NCF2, NCOA7, NFATC2, NFE2L2, NFKB1, NFKBIA, NKX3-1, NOS2, NOS3, NOX4, NPEPPS, NR1I2, NR3C1, NR3C2, NUF2, ODC1, OPRD1, OPRM1, PAQR6, PCNA, PCOLCE, PDE10A, PDE3A, PI3, PIK3CG, PIM1, PKIA, PLA2G4A, PLAT, PLAU, PLB1, PNRC2, PON2, POR, PPARA, PPARD, PPARG, PPP3CA, PRKACA, PRKCB, PRKCE, PRSS1, PSMD11, PTEN, PTGER3, PTGES2, PTGS1, PTGS2, PTPN22, PYGM, RAF1, RASA1, RASSF3, RBL1, RELA, RUNX1T1, RUNX2, RXRA, RXRB, SCN5A, SELE, SERPINE1, SLC2A2, SLC6A2, SLC6A3, SLC6A4, SOAT2, SPP1, SREBF2, STAT4, SULT1E1, TDRD7, TEP1, TGFB1, THBD, TIMP1, TNF, TNFSF15, TOP1, TOP2A, TP53, TYR, UGT1A1, VCAM1, VCP, VEGFC, XDH, XIAP
Column: Table5.xlsx-Sheet1-CQD

Genes (45): APOB, BAK1, BAX, BCL2, BMPR2, CAT, CD40LG, CDKN2A, CHRM2, CRP, ERBB2, F3, GSR, GSTP1, HSPB1, IFNG, IL10, IL1A, IL1B, IL2, IL4, INSR, JUN, LDLR, MAPK14, MDM2, MMP1, MMP2, MMP3, MMP9, MPO, MYC, NOS2, NOS3, PCNA, PLAT, PLAU, PTGS2, SELE, SERPINE1, SPP1, TGFB1, TIMP1, TNF, TP53
Column: Table5.xlsx-Sheet1-CQD_AND_schistosomiasis; Table5.xlsx-Sheet2-CQD_AND_schistosomiasis; Table7.xlsx-Sheet1-name

Genes (218): ABAT, ABCC11, ABCC3, ABCG4, ACACB, ACHE, ACP3, ADCY2, ADH1C, ADIPOR2, ADRA1A, ADRA1B, ADRA1D, ADRA2A, ADRA2C, ADRB1, ADRB2, AHR, AHSA1, AKR1B1, AKR1C1, AKR1C3, AKT1, ALDH3A1, ALOX12, ALOX5, APOD, APP, AR, BAD, BBC3, C3, CA2, CACNA2D1, CALM2, CAMK2D, CASP3, CASP7, CASP8, CASP9, CAV1, CCNA2, CCNB1, CCND3, CD163, CDK1, CDK2, CDKN1C, CES3, CHEK1, CHEK2, CHRM1, CHRM3, CHRM4, CHRM5, CHRNA2, CHRNA7, CLDN4, COL19A1, COL3A1, CREB1, CRH, CTRB1, CTSD, CX3CR1, CXCL13, CYP19A1, CYP1A1, CYP1A2, CYP1B1, CYP27C1, CYP2C9, CYP3A4, DDB1, DIO1, DPP4, DRD1, DRD4, DRD5, DUOXA1, E2F1, E2F2, EGF, EGLN3, EIF2A, ELK1, ELOVL6, EPHB6, ERBB3, ESR2, F10, F2R, F7, FABP5, FGFR4, FNDC5, FOS, FOSL2, GABRA1, GABRA2, GABRA3, GABRA5, GABRA6, GABRG2, GJA1, GNRH1, GNRHR, GOT1, GRIA2, GRM5, GSK3B, GSTM2, HAS2, HGF, HIF1AN, HK2, HMGCR, HMOX1, HSP90AB1, HSPA9, HTR2A, HTR2C, HTR3A, ICAM2, IGF2, IGFBP6, IKBKB, IL36A, IL36B, IRF3, KCNC2, KCNMA1, KLF7, LTA4H, MAP3K7, MAP4, MBLAC1, MCL1, MGAM, MTOR, MTTP, MUC4, NAIP, NCF2, NCOA7, NFATC2, NFE2L2, NFKB1, NFKBIA, NKX3-1, NOX4, NPEPPS, NR1I2, NR3C1, NR3C2, NUF2, ODC1, OPRD1, OPRM1, PAQR6, PCOLCE, PDE10A, PDE3A, PI3, PIK3CG, PIM1, PKIA, PLA2G4A, PLB1, PNRC2, PON2, POR, PPARA, PPARD, PPARG, PPP3CA, PRKACA, PRKCB, PRKCE, PRSS1, PSMD11, PTEN, PTGER3, PTGES2, PTGS1, PTPN22, PYGM, RAF1, RASA1, RASSF3, RBL1, RELA, RUNX1T1, RUNX2, RXRA, RXRB, SCN5A, SLC2A2, SLC6A2, SLC6A3, SLC6A4, SOAT2, SREBF2, STAT4, SULT1E1, TDRD7, TEP1, THBD, TNFSF15, TOP1, TOP2A, TYR, UGT1A1, VCAM1, VCP, VEGFC, XDH, XIAP
Column: Table5.xlsx-Sheet2-Only_CQD

Genes (277): ABCA3, ABCB7, ACVRL1, ADA, ALB, ALPP, AMPD3, APC, APOC3, APOE, ARG1, ARHGAP15, ATAD1, ATP13A3, BCL2L1, BLVRB, BMP6, BMP7, BNIP3, BOK, CALR, CANT1, CBS, CCL11, CCL2, CCL24, CCL3, CCL4, CCL5, CCN2, CCND1, CCR1, CCR3, CCR5, CD14, CD200, CD200R1, CD209, CD274, CD28, CD36, CD38, CD4, CD44, CD79A, CD80, CD86, CDH1, CDKN1A, CDKN2B, CEACAM3, CETP, CFI, CFTR, CHI3L1, CIITA, CLEC12A, CLEC1B, CLEC4D, CLEC6A, CLEC7A, COL14A1, COLEC11, COPE, CP, CSF1, CSF2, CTLA4, CTSB, CTSL, CTSS, CTSZ, CXCL1, CXCL10, CXCL2, CXCL8, CXCL9, CXCR3, CXCR4, CYB5A, CYP2D6, DIPK1A, DLGAP5, EDDM3A, EDDM3B, EDN1, EDN3, EEF1A1, EEF2, EGFR, EIF2AK4, ELN, ENG, EPHB2, EPX, F11, F2, FABP12, FAM53B, FAS, FBRS, FCER2, FCN2, FGA, FHIT, FN1, FOXO1, G6PD, GAPDH, GCC2, GDF2, GGT1, GJB2, GPI, GPT, GSTM1, GSTT1, GUSB, HAVCR2, HBEGF, HIF1A, HLA-DPA1, HLA-DQA1, HLA-DQB1, HLA-DRB1, HLA-DRB5, HP, HSPA4, HSPA8, HYAL1, HYDIN, ICAM1, IFNA2, IFNGR1, IGF1, IGSF3, IKZF1, IL13, IL13RA2, IL17A, IL18, IL21R, IL23A, IL23R, IL2RB, IL3, IL33, IL5, IL6, IL9, INS, IPO7, KCNK3, KCNN3, KNG1, KRT18, KRT19, KRT20, KRTAP19-2, LCAT, LCK, LCN1, LGALS3, LGALS7, LGALS7B, LGMN, LOX, LOXL1, LPA, LTA, LTF, MAPKAP1, MB, MBL2, MDH2, MICA, MIF, MLH1, MLXIPL, MME, MSH2, MT-CO1, MT-ND1, NAGLU, NAT2, NDUFAB1, NGB, NGF, NLRP12, NME1, NOMO1, NOMO2, NOMO3, NQO1, OR9Q1, PCK2, PDCD1, PDE4A, PDGFA, PF4, PGLYRP1, PHB2, PLCG1, PLG, PMS2, PNP, POMC, POSTN, POU5F1, PPAT, PPBP, PRDX1, PRDX5, PRDX6, PRKG1, PRSS2, PSAPL1, PSG2, RARB, RASSF1, RB1, RNASE2, RNASE3, RNF103, ROM1, RPL5, S100A7, SCO1, SCYL1, SDCBP, SELL, SERPINA1, SERPINC1, SERPINF2, SERPINH1, SHBG, SLC11A1, SLC17A5, SLC25A46, SNAI1, SOCS3, SOD1, SOD2, SOX17, SST, STAT6, STH, STOML2, TAT, TBX21, TBX4, TERT, TF, TGFA, TGFBR1, TGIF1, THBS2, THPO, TIMP2, TIMP3, TLE2, TLR2, TLR7, TNFRSF18, TNFSF18, TP73, TPI1, TXK, TXN, TXNRD3, TYMP, UPK2, UTP6, VEGFA, VNN1, VWF, ZAP70
Column: Table5.xlsx-Sheet2-Only_schistosomiasis

Paper: PMC11413488
